Paper: PMC6650088
Source: Rummagene, which extracts columns of genes from supplementary tables. Genes are given as human symbols even where the study used another organism, and not in the table's order.

Column: pcbi.1007088.s003.xlsx-Supplementary_Table_S2_1-Supplementary_Table_S2_1_TCI_predicted_634_Candidate_SGA-Fis_and_their_target_DEGs
Caption: an SGA-FI call rate of 25% or greater in our pan-cancer analysis (Methods and **S2 Table**)  S2.1. TCI predicted 634 Candidate SGA-Fis and their target DEGs; S2.2. Cancer type distribution of 634 Candidate SGA-FIs.(XLSX)  Click here for additional data file
Genes (596): AAMDC ABCA6 ABCA8 ABCA9 ABCC3 ABI3 ACSF2 ACSM2B ACTA2 ACVR2A ADAM32 ADAMTS12 ADAMTS16 ADCY10 ADCY2 ADGRE3 ADM2 AGAP2 AHCY AJUBA AKAP1 AKAP6 AKAP9 AKT1 ALPK2 ANK1 ANK2 ANKRD30A ANKRD40 ANO1 APC APPBP2 AR ARAP3 ARID1A ARID2 ASF1B ASH2L ASTN1 ASXL1 ASXL2 ASXL3 ATAD1 ATM ATP1A4 ATP8A1 BAG4 BAP1 BAZ1A BCAS1 BCAS3 BCOR BIRC6 BPIFA3 BPTF BRAF BRIP1 BRME1 BRMS1L BRWD1 C19orf12 C7 CACNA1B CACNA1G CACNG1 CACNG5 CAND2 CAPN8 CASD1 CASP8 CASP8AP2 CBFA2T2 CCDC182 CCDC39 CCND1 CCNE1 CCSER1 CD5L CDH1 CDH10 CDH12 CDH18 CDH9 CDK12 CDK18 CDK4 CDKAL1 CDKN1A CDKN2A CDKN2B CEP135 CHIC2 CHKB CHMP4B CIBAR1 CIC CLNS1A CLTC CNR1 CNTNAP5 COL11A1 COL18A1 COL1A1 COL1A2 COL22A1 COL7A1 COPA CPD CPS1 CPT1B CR2 CREBBP CRELD2 CSMD1 CSMD2 CSMD3 CTCF CTNNA2 CTNNB1 CTTN CYLD CYP24A1 CYP27B1 CYP51A1 DCC DCDC1 DCHS2 DCLK1 DCST2 DCTN5 DDHD2 DDX39A DENND6B DGKE DHX40 DIDO1 DKK4 DMBT1 DMD DMRTA1 DNAH11 DNAH14 DNAH5 DOCK10 DOCK6 DTX3 E2F3 ECI1 ECSCR EEF1AKMT3 EFCAB5 EGFR EGLN3 EIF3H EIF4EBP1 ELF3 EP300 EP400 EPHA2 EPHA5 EPHA6 EPN3 EPX ERBB2 ERBB4 ERCC2 ERICH6B ERVFRD-1 ETFRF1 FADD FAHD1 FAM47B FAM47C FANCM FAT1 FAT4 FBN2 FBXL20 FBXL7 FBXW7 FGF19 FGF3 FGF4 FGFR1 FGFR2 FGFR3 FHIT FKBP10 FLG FLG2 FN1 FNDC3A FOLH1 FOXA1 FSBP FTSJ3 FUT9 GATA3 GATA6 GDI2 GDPD4 GIGYF2 GJB7 GNGT2 GOLGA7 GON4L GPAT4 GRB7 GRIA1 GRK2 GRM3 GSDMA GSDMB GSX2 HACD4 HCN1 HDGFL1 HDLBP HEATR6 HEBP1 HGSNAT HHLA1 HLA-A HLA-B HLF HNRNPL HORMAD1 HRAS HRNR HSH2D HTR1E HTR3E HTRA4 ICE1 IDH1 IFNE IGF2BP1 IKBKB IKZF3 IL32 INSRR INTS2 IQSEC1 ITCH ITGA3 ITGA8 ITGAX ITLN2 IZUMO3 KCNH6 KCNJ16 KCNJ2 KCNK2 KDM5B KDM5C KDM6A KDR KEAP1 KEL KIAA1191 KIF20A KIF5A KIRREL2 KISS1 KIT KLHL1 KLLN KMT2B KRAS KRT13 KRT19 KRT39 KRT8 KRTAP1-1 KRTAP4-2 KRTAP4-3 KRTAP4-5 KRTAP4-8 LAMA4 LANCL2 LETM2 LIPJ LNX1 LPAR6 LRFN5 LRP1B LRRC3C LRRC4C LRRC63 LRRC7 LRRD1 LRRK2 LRRN2 LSM1 LTO1 LYRM2 MANEA MAP2K4 MAP3K1 MAP3K7 MARCHF10 MARCHF6 MARCHF9 MB21D2 MBD6 MBIP MBOAT1 MBTD1 MCF2L2 MDM4 MDN1 MECOM MED1 MED13 MEGF8 METTL1 MGA MIEN1 MIPOL1 MKRN2 MMP16 MOV10L1 MPO MRC2 MRGPRF MROH2B MRPL27 MSI2 MTAP MTMR4 MTOR MTRR MUC12 MUC16 MUC17 MUC2 MUC4 MUC5B MUC6 MYCBP2 MYCBPAP MYEOV MYH2 MYO10 MYOM1 MYPN NADSYN1 NAV3 NBPF1 NCALD NCAPH2 NCKAP5 NDC80 NDUFAB1 NDUFAF4 NDUFB7 NECTIN4 NEFH NEK8 NEUROD2 NF1 NF2 NFE2L2 NID2 NKX2-1 NKX2-8 NLGN1 NLRP14 NOTCH1 NRAS NRK NSD1 NSD3 NUFIP2 NXPH3 OGDHL OLFM4 OPTC OR10Z1 OR4D2 ORMDL3 OS9 P3H2 PAPPA2 PBRM1 PBX1 PCDH11X PCDH15 PCLO PDE4D PDE4DIP PDGFRA PEG3 PFDN2 PFKFB3 PGAP3 PHB1 PHF11 PHOSPHO1 PIK3CA PIK3R1 PIP4K2C PKP1 PLAGL2 PLAT PLEKHF1 PLPP5 PNMT POFUT1 POM121L12 POP4 PPARG PPFIA1 PPM1D PPP1R1B PPP2R1A PPP6R2 PRDM9 PRKCA PRORP PSMA6 PSMD12 PTEN PTPRD PTPRT PTRH2 PYHIN1 RACK1 RAF1 RALGAPA1 RB1 RBM10 RCBTB2 REG3A RELN RFX1 RHOA RHOB RICTOR RIMS1 RLN3 RNF43 RNFT1 RNLS ROBO2 RPL19 RPL22 RPS6KB1 RTP2 RUMY3 RUNX1 RXRA RYR1 RYR2 SAMD7 SDK2 SEC61G SEMA5A SETD1B SETD2 SGCA SHANK2 SHANK3 SHISA4 SI SIN3A SKA2 SLC20A2 SLC35B1 SMAD4 SMARCA2 SMARCA4 SMCHD1 SMIM13 SMIM8 SNX14 SOX4 SOX9 SPAG17 SPAG9 SPATA16 SPEF2 SPHKAP SPOP SPTA1 SPTAN1 SPTSSA SRCAP SRSF12 SSH3 SSX3 STAG2 STAR STK11 SYCE3 SYN2 SYNCRIP SYNE1 SYNGR3 TACC1 TAF1 TAF3 TANC2 TAOK2 TBP TCAP TCF7L2 TCHH TECRL TENM3 TEX14 TEX2 TGFBR2 TGFBRAP1 TIMP4 TLK2 TLR4 TMEM67 TMEM81 TMEM92 TMPRSS13 TMPRSS15 TNN TNR TOB1 TOP2A TP53 TP63 TPCN2 TPRG1 TPTE TRIO TRIP13 TRIQK TRRAP TSEN2 TSFM TSHZ2 TSPAN31 TSTD1 TTC14 TTN TUBD1 TUBGCP6 TUSC1 UBE2T UBR4 UBR5 UGT3A2 UNC13C UNC5A UNC93B1 UPF2 UQCRFS1 URI1 USH2A USP13 USP32 UTP23 VCAN VCF1 VEGFA VEZF1 VHL VMP1 VOPP1 VPS13B VPS35L VSTM2A VSTM2B WFIKKN2 WWOX XIRP2 XYLT2 YJU2B YPEL2 ZBBX ZBED4 ZBTB7B ZC3H13 ZDBF2 ZFHX4 ZFP36L1 ZMAT4 ZNF217 ZNF292 ZNF333 ZNF469 ZNF479 ZNF527 ZNF536 ZNF652 ZNF689 ZNF804A ZNF804B ZPBP2

Column: pcbi.1007088.s003.xlsx-Supplementary_Table_S2_2-Supplementary_Table_S2_2_Cancer_type_distribution_of_634_Candidate_SGA-FIs
Genes (593): AAMDC ABCA6 ABCA8 ABCA9 ABCC3 ABI3 ACSF2 ACSM2B ACTA2 ACVR2A ADAM32 ADAMTS12 ADAMTS16 ADCY10 ADCY2 ADGRE3 ADM2 AGAP2 AHCY AJUBA AKAP1 AKAP6 AKAP9 AKT1 ALPK2 ANK1 ANK2 ANKRD30A ANKRD40 ANO1 APC APPBP2 AR ARAP3 ARID1A ARID2 ASF1B ASH2L ASTN1 ASXL1 ASXL2 ASXL3 ATAD1 ATM ATP1A4 ATP8A1 BAG4 BAP1 BAZ1A BCAS1 BCAS3 BCOR BIRC6 BPIFA3 BPTF BRAF BRIP1 BRME1 BRMS1L BRWD1 C19orf12 C7 CACNA1B CACNA1G CACNG1 CACNG5 CAND2 CAPN8 CASD1 CASP8 CASP8AP2 CBFA2T2 CCDC182 CCDC39 CCND1 CCNE1 CCSER1 CD5L CDH1 CDH10 CDH12 CDH18 CDH9 CDK12 CDK18 CDK4 CDKAL1 CDKN1A CDKN2A CDKN2B CEP135 CHIC2 CHKB CHMP4B CIBAR1 CIC CLNS1A CLTC CNR1 CNTNAP5 COL11A1 COL18A1 COL1A1 COL1A2 COL22A1 COL7A1 COPA CPD CPS1 CPT1B CR2 CREBBP CRELD2 CSMD1 CSMD2 CSMD3 CTCF CTNNA2 CTNNB1 CTTN CYLD CYP24A1 CYP27B1 CYP51A1 DCC DCDC1 DCHS2 DCLK1 DCST2 DCTN5 DDHD2 DDX39A DENND6B DGKE DHX40 DIDO1 DKK4 DMBT1 DMD DMRTA1 DNAH11 DNAH14 DNAH5 DOCK10 DOCK6 DTX3 E2F3 ECI1 ECSCR EEF1AKMT3 EFCAB5 EGFR EGLN3 EIF3H EIF4EBP1 ELF3 EP300 EP400 EPHA2 EPHA5 EPHA6 EPN3 EPX ERBB2 ERBB4 ERCC2 ERICH6B ERVFRD-1 ETFRF1 FADD FAHD1 FAM47B FAM47C FANCM FAT1 FAT4 FBN2 FBXL20 FBXL7 FBXW7 FGF19 FGF3 FGF4 FGFR1 FGFR2 FGFR3 FHIT FKBP10 FLG FLG2 FN1 FNDC3A FOLH1 FOXA1 FSBP FTSJ3 FUT9 GATA3 GATA6 GDI2 GDPD4 GIGYF2 GJB7 GNGT2 GOLGA7 GON4L GPAT4 GRB7 GRIA1 GRK2 GRM3 GSDMA GSDMB GSX2 HACD4 HCN1 HDGFL1 HDLBP HEATR6 HEBP1 HGSNAT HHLA1 HLA-A HLA-B HLF HNRNPL HORMAD1 HRAS HRNR HSH2D HTR1E HTR3E HTRA4 ICE1 IDH1 IFNE IGF2BP1 IKBKB IKZF3 IL32 INSRR INTS2 IQSEC1 ITCH ITGA3 ITGA8 ITGAX ITLN2 IZUMO3 KCNH6 KCNJ16 KCNJ2 KCNK2 KDM5B KDM5C KDM6A KDR KEAP1 KEL KIAA1191 KIF20A KIF5A KIRREL2 KISS1 KIT KLHL1 KLLN KMT2B KRAS KRT13 KRT19 KRT39 KRT8 KRTAP1-1 KRTAP4-2 KRTAP4-3 KRTAP4-5 KRTAP4-8 LAMA4 LANCL2 LETM2 LIPJ LNX1 LPAR6 LRFN5 LRP1B LRRC3C LRRC4C LRRC63 LRRC7 LRRD1 LRRK2 LRRN2 LSM1 LTO1 LYRM2 MANEA MAP2K4 MAP3K1 MAP3K7 MB21D2 MBD6 MBIP MBOAT1 MBTD1 MCF2L2 MDM4 MDN1 MECOM MED1 MED13 MEGF8 METTL1 MGA MIEN1 MIPOL1 MKRN2 MMP16 MOV10L1 MPO MRC2 MRGPRF MROH2B MRPL27 MSI2 MTAP MTMR4 MTOR MTRR MUC12 MUC16 MUC17 MUC2 MUC4 MUC5B MUC6 MYCBP2 MYCBPAP MYEOV MYH2 MYO10 MYOM1 MYPN NADSYN1 NAV3 NBPF1 NCALD NCAPH2 NCKAP5 NDC80 NDUFAB1 NDUFAF4 NDUFB7 NECTIN4 NEFH NEK8 NEUROD2 NF1 NF2 NFE2L2 NID2 NKX2-1 NKX2-8 NLGN1 NLRP14 NOTCH1 NRAS NRK NSD1 NSD3 NUFIP2 NXPH3 OGDHL OLFM4 OPTC OR10Z1 OR4D2 ORMDL3 OS9 P3H2 PAPPA2 PBRM1 PBX1 PCDH11X PCDH15 PCLO PDE4D PDE4DIP PDGFRA PEG3 PFDN2 PFKFB3 PGAP3 PHB1 PHF11 PHOSPHO1 PIK3CA PIK3R1 PIP4K2C PKP1 PLAGL2 PLAT PLEKHF1 PLPP5 PNMT POFUT1 POM121L12 POP4 PPARG PPFIA1 PPM1D PPP1R1B PPP2R1A PPP6R2 PRDM9 PRKCA PRORP PSMA6 PSMD12 PTEN PTPRD PTPRT PTRH2 PYHIN1 RACK1 RAF1 RALGAPA1 RB1 RBM10 RCBTB2 REG3A RELN RFX1 RHOA RHOB RICTOR RIMS1 RLN3 RNF43 RNFT1 RNLS ROBO2 RPL19 RPL22 RPS6KB1 RTP2 RUMY3 RUNX1 RXRA RYR1 RYR2 SAMD7 SDK2 SEC61G SEMA5A SETD1B SETD2 SGCA SHANK2 SHANK3 SHISA4 SI SIN3A SKA2 SLC20A2 SLC35B1 SMAD4 SMARCA2 SMARCA4 SMCHD1 SMIM13 SMIM8 SNX14 SOX4 SOX9 SPAG17 SPAG9 SPATA16 SPEF2 SPHKAP SPOP SPTA1 SPTAN1 SPTSSA SRCAP SRSF12 SSH3 SSX3 STAG2 STAR STK11 SYCE3 SYN2 SYNCRIP SYNE1 SYNGR3 TACC1 TAF1 TAF3 TANC2 TAOK2 TBP TCAP TCF7L2 TCHH TECRL TENM3 TEX14 TEX2 TGFBR2 TGFBRAP1 TIMP4 TLK2 TLR4 TMEM67 TMEM81 TMEM92 TMPRSS13 TMPRSS15 TNN TNR TOB1 TOP2A TP53 TP63 TPCN2 TPRG1 TPTE TRIO TRIP13 TRIQK TRRAP TSEN2 TSFM TSHZ2 TSPAN31 TSTD1 TTC14 TTN TUBD1 TUBGCP6 TUSC1 UBE2T UBR4 UBR5 UGT3A2 UNC13C UNC5A UNC93B1 UPF2 UQCRFS1 URI1 USH2A USP13 USP32 UTP23 VCAN VCF1 VEGFA VEZF1 VHL VMP1 VOPP1 VPS13B VPS35L VSTM2A VSTM2B WFIKKN2 WWOX XIRP2 XYLT2 YJU2B YPEL2 ZBBX ZBED4 ZBTB7B ZC3H13 ZDBF2 ZFHX4 ZFP36L1 ZMAT4 ZNF217 ZNF292 ZNF333 ZNF469 ZNF479 ZNF527 ZNF536 ZNF652 ZNF689 ZNF804A ZNF804B ZPBP2

Column: pcbi.1007088.s004.xlsx-Supplementary_Table_S3-Supplementary_Table_S3_SGA-FIs_that_are_commonly_altered_by_both_SM_and_SCNA
Caption: perturbing PIK3CA across different cancer types. Similar results were obtained for other 249 SGA-FIs (**S3 Table**)  SGA-FIs that are commonly altered by both SM and SCNA.(XLSX)  Click here for additional data file
Genes (248): ABCA6 ABCA8 ABI3 ACSF2 ACTA2 ADAM32 ADAMTS12 ADAMTS16 ADCY2 AGAP2 AHCY AKAP6 AKAP9 ANK1 ANKRD30A ANKRD40 APPBP2 ASTN1 ASXL1 ATP1A4 BAP1 BCAS1 BCAS3 BPTF BRAF BRIP1 BRME1 BRMS1L C7 CACNG5 CAND2 CASD1 CBFA2T2 CCDC39 CDH10 CDH12 CDH18 CDH9 CDK12 CDK18 CDK4 CDKAL1 CDKN1A CDKN2A CEP135 CHKB CHMP4B COL22A1 CPD CRELD2 CSMD1 CSMD3 CYP27B1 DCC DCDC1 DCST2 DCTN5 DGKE DIDO1 DMD DNAH11 DNAH14 DNAH5 DOCK10 DOCK6 DTX3 EFCAB5 EGFR ELF3 EPHA6 EPN3 ERBB2 ERCC2 FAT1 FBXL20 FBXL7 FGFR3 FKBP10 FNDC3A FOLH1 FOXA1 GATA3 GATA6 GDI2 GDPD4 GJB7 GON4L GRM3 GSDMA HCN1 HDGFL1 HDLBP HEATR6 HLA-B HLF HNRNPL HORMAD1 HRNR HTR3E IKBKB IQSEC1 ITCH ITGAX KCNJ16 KCNJ2 KDR KEAP1 KIAA1191 KIF20A KIF5A KIRREL2 KIT KRAS KRT19 KRT39 KRT8 KRTAP1-1 KRTAP4-3 KRTAP4-5 LNX1 LPAR6 LRP1B LRRK2 LRRN2 MANEA MAP2K4 MAP3K1 MARCHF6 MBOAT1 MBTD1 MCF2L2 MDN1 MECOM MED1 METTL1 MGA MIPOL1 MKRN2 MMP16 MRC2 MSI2 MUC12 MUC4 MYO10 MYOM1 NADSYN1 NCAPH2 NDC80 NEK8 NFE2L2 NLGN1 NSD1 NUFIP2 OLFM4 OPTC OR4D2 OS9 PAPPA2 PBX1 PDE4DIP PDGFRA PFKFB3 PHF11 PIK3CA PIK3R1 PIP4K2C PLAGL2 POM121L12 PPARG PPM1D PRDM9 PRKCA PRORP PSMA6 PSMD12 PTEN PTPRT RAF1 RB1 RCBTB2 RELN RHOB RICTOR RNF43 RPL19 RPS6KB1 RYR1 SAMD7 SDK2 SEMA5A SETD1B SGCA SI SLC20A2 SMAD4 SMCHD1 SNX14 SOX9 SPOP SPTA1 SRCAP SSH3 TACC1 TAF3 TANC2 TECRL TEX2 TIMP4 TLR4 TMEM67 TMEM81 TNR TOB1 TP63 TRIO TRIP13 TRRAP TSEN2 TSFM TSHZ2 TTC14 UBE2T UBR5 UGT3A2 UNC5A UNC93B1 UPF2 UQCRFS1 USP13 USP32 VCF1 VPS13B VSTM2A XYLT2 YJU2B ZBBX ZBTB7B ZC3H13 ZFHX4 ZMAT4 ZNF292 ZNF333 ZNF479 ZNF527 ZNF536 ZNF652 ZNF689 ZNF804B

Column: pcbi.1007088.s007.xlsx-Supplementary_Table_S6-Supplementary_Table_S6_SGA-FI_pairs_sharing_common_target_genes
Caption: 0.05 Fisher’s exact test, and q < 0.05, and found 2669 such SGA-FI pairs (**S6 Table**)  SGA-FI pairs sharing common target genes.(XLSX)  Click here for additional data file
Genes (389): AAMDC ABCA6 ABCA8 ABCA9 ABCC3 ACSF2 ACVR2A ADAMTS12 ADAMTS16 ADCY10 AGAP2 AHCY AJUBA AKAP1 AKAP9 AKT1 ALPK2 ANK1 ANK2 ANKRD30A ANKRD40 ANO1 APC APPBP2 ARAP3 ARID1A ARID2 ASH2L ASTN1 ASXL1 ASXL2 ASXL3 ATM ATP1A4 ATP8A1 BAG4 BAP1 BAZ1A BPTF BRAF BRIP1 BRWD1 C19orf12 CACNA1G CACNG1 CACNG5 CAND2 CAPN8 CASP8 CASP8AP2 CCDC182 CCND1 CCNE1 CCSER1 CD5L CDH1 CDH10 CDH12 CDH18 CDH9 CDK12 CDK18 CDKAL1 CDKN1A CDKN2A CDKN2B CEP135 CHIC2 CIBAR1 CLNS1A CLTC CNTNAP5 COL11A1 COL18A1 COL1A1 COL22A1 COL7A1 COPA CPD CPS1 CREBBP CRELD2 CSMD3 CTCF CTNNA2 CTNNB1 CTTN CYLD CYP24A1 CYP27B1 DCC DCST2 DDHD2 DGKE DHX40 DMD DMRTA1 DNAH11 DNAH14 DNAH5 DOCK10 DOCK6 E2F3 EEF1AKMT3 EFCAB5 EGFR EGLN3 EIF3H EIF4EBP1 ELF3 EP300 EP400 EPHA2 EPHA5 EPHA6 ERBB2 ERCC2 ERICH6B ETFRF1 FADD FAHD1 FAM47C FAT1 FAT4 FBN2 FBXL7 FBXW7 FGF19 FGF3 FGF4 FGFR1 FGFR3 FHIT FLG FNDC3A FOXA1 FSBP FTSJ3 FUT9 GATA3 GATA6 GDPD4 GNGT2 GON4L GPAT4 GRB7 GRIA1 GSX2 HCN1 HDLBP HEATR6 HEBP1 HGSNAT HLA-B HLF HORMAD1 HRAS HRNR HTRA4 IDH1 IFNE IGF2BP1 IKBKB IL32 INSRR INTS2 IQSEC1 ITCH ITGA3 ITGA8 ITGAX KCNH6 KCNJ16 KCNJ2 KCNK2 KDM5B KDM5C KDM6A KDR KEAP1 KEL KIAA1191 KIF5A KIRREL2 KISS1 KLLN KMT2B KRAS KRT13 KRT39 KRT8 KRTAP1-1 KRTAP4-2 KRTAP4-3 KRTAP4-5 KRTAP4-8 LAMA4 LETM2 LRP1B LRRC4C LRRC7 LSM1 LTO1 MANEA MAP2K4 MAP3K1 MB21D2 MBD6 MBIP MBOAT1 MCF2L2 MDM4 MDN1 MED1 MED13 MEGF8 MIEN1 MKRN2 MPO MRC2 MRPL27 MTAP MTMR4 MTOR MTRR MUC12 MUC16 MUC2 MUC6 MYCBP2 MYCBPAP MYEOV NAV3 NBPF1 NCALD NCAPH2 NCKAP5 NDC80 NECTIN4 NEFH NEUROD2 NF2 NFE2L2 NKX2-1 NOTCH1 NRAS NSD1 NSD3 NUFIP2 OPTC OR10Z1 OR4D2 ORMDL3 P3H2 PAPPA2 PBRM1 PBX1 PCDH11X PCDH15 PCLO PDE4D PDE4DIP PDGFRA PEG3 PFDN2 PGAP3 PHB1 PIK3CA PIK3R1 PLAT PLPP5 PNMT PPARG PPFIA1 PPM1D PPP1R1B PPP2R1A PPP6R2 PRKCA PSMA6 PSMD12 PTEN PTPRD PTRH2 PYHIN1 RAF1 RALGAPA1 RB1 RBM10 REG3A RHOA RHOB RIMS1 RNF43 RNFT1 RNLS RPL22 RPS6KB1 RTP2 RUMY3 RXRA RYR2 SAMD7 SDK2 SEC61G SETD1B SETD2 SGCA SHANK2 SHISA4 SI SLC20A2 SMAD4 SMARCA2 SMARCA4 SMIM8 SOX4 SOX9 SPAG17 SPAG9 SPHKAP SPOP SPTA1 SPTSSA SRCAP SRSF12 SSX3 STAG2 STAR STK11 SYCE3 SYN2 SYNE1 SYNGR3 TAF1 TAF3 TAOK2 TBP TCF7L2 TCHH TENM3 TEX14 TEX2 TGFBR2 TIMP4 TLK2 TLR4 TMEM67 TMEM81 TOB1 TOP2A TP53 TPRG1 TPTE TRIP13 TRIQK TSEN2 TSFM TSHZ2 TSPAN31 TTN TUBD1 UBR4 UBR5 UGT3A2 UPF2 URI1 USH2A USP32 UTP23 VEZF1 VHL VOPP1 VPS35L WFIKKN2 WWOX XIRP2 ZBBX ZBTB7B ZC3H13 ZDBF2 ZFHX4 ZMAT4 ZNF217 ZNF527 ZNF536 ZNF652 ZNF689 ZPBP2

Column: pcbi.1007088.s007.xlsx-Supplementary_Table_S6-Unnamed_1
Caption: 0.05 Fisher’s exact test, and q < 0.05, and found 2669 such SGA-FI pairs (**S6 Table**)  SGA-FI pairs sharing common target genes.(XLSX)  Click here for additional data file
Genes (424): ABCA8 ABCA9 ABCC3 ABI3 ACSF2 ACVR2A ADAMTS12 ADAMTS16 ADCY10 AGAP2 AHCY AJUBA AKAP1 AKAP6 AKAP9 AKT1 ALPK2 ANK1 ANK2 ANKRD30A ANKRD40 ANO1 APC APPBP2 AR ARAP3 ARID1A ASH2L ASTN1 ASXL1 ASXL3 ATM ATP1A4 BAG4 BAP1 BAZ1A BCAS1 BCAS3 BPIFA3 BPTF BRIP1 BRME1 BRMS1L BRWD1 C7 CACNA1B CACNA1G CAND2 CASP8 CASP8AP2 CBFA2T2 CCDC182 CCND1 CCNE1 CCSER1 CD5L CDH1 CDH10 CDH12 CDH18 CDH9 CDK12 CDK18 CDK4 CDKAL1 CDKN1A CDKN2A CDKN2B CEP135 CHIC2 CLNS1A CLTC CNTNAP5 COL11A1 COL1A1 COL1A2 COPA CPS1 CREBBP CSMD1 CSMD2 CSMD3 CTCF CTNNA2 CTNNB1 CTTN CYLD CYP24A1 CYP27B1 CYP51A1 DCC DCDC1 DCLK1 DCTN5 DDHD2 DDX39A DHX40 DIDO1 DMBT1 DMD DMRTA1 DNAH11 DNAH14 DNAH5 DOCK10 DOCK6 DTX3 ECI1 EEF1AKMT3 EFCAB5 EGFR EIF3H EIF4EBP1 ELF3 EP300 EP400 EPHA2 EPHA6 EPN3 EPX ERBB2 ERBB4 ERCC2 ERICH6B ERVFRD-1 FADD FAHD1 FAM47B FANCM FAT1 FAT4 FBN2 FBXL20 FBXL7 FBXW7 FGF19 FGF3 FGF4 FGFR1 FGFR2 FGFR3 FHIT FKBP10 FLG FLG2 FNDC3A FOLH1 FOXA1 FSBP FUT9 GATA3 GATA6 GDPD4 GNGT2 GOLGA7 GRB7 GRIA1 GRM3 GSDMA GSDMB GSX2 HACD4 HCN1 HEATR6 HEBP1 HLA-A HLA-B HLF HORMAD1 HRAS HRNR HSH2D ICE1 IGF2BP1 IKZF3 IL32 INSRR INTS2 IQSEC1 ITCH ITGA3 ITGA8 ITLN2 KCNH6 KDM5B KDM6A KDR KEAP1 KEL KIAA1191 KIF20A KIRREL2 KLHL1 KLLN KMT2B KRAS KRT13 KRT19 KRT39 KRT8 KRTAP1-1 KRTAP4-3 KRTAP4-5 KRTAP4-8 LAMA4 LANCL2 LETM2 LNX1 LPAR6 LRP1B LRRC63 LRRC7 LRRD1 LRRN2 LSM1 LTO1 MAP2K4 MAP3K1 MBD6 MBIP MBTD1 MDM4 MDN1 MED1 MED13 MEGF8 MGA MIEN1 MIPOL1 MKRN2 MMP16 MPO MRC2 MRGPRF MROH2B MRPL27 MSI2 MTMR4 MTOR MTRR MUC12 MUC16 MUC17 MUC5B MYCBP2 MYCBPAP MYEOV MYOM1 MYPN NAV3 NBPF1 NCKAP5 NDC80 NDUFAB1 NDUFAF4 NDUFB7 NECTIN4 NEFH NEK8 NEUROD2 NF1 NF2 NFE2L2 NID2 NKX2-1 NLRP14 NOTCH1 NRAS NRK NSD1 NSD3 NUFIP2 OR10Z1 OR4D2 ORMDL3 OS9 PAPPA2 PBRM1 PBX1 PCDH11X PCDH15 PCLO PDE4D PDE4DIP PEG3 PFDN2 PGAP3 PHB1 PHF11 PHOSPHO1 PIK3R1 PIP4K2C PKP1 PLAGL2 PLAT PLPP5 PNMT POFUT1 PPARG PPFIA1 PPM1D PPP1R1B PPP2R1A PRDM9 PRKCA PRORP PSMA6 PSMD12 PTEN PTPRD PTPRT PTRH2 PYHIN1 RACK1 RAF1 RALGAPA1 RB1 RBM10 REG3A RELN RHOB RICTOR RLN3 RNF43 RNFT1 RPL19 RPL22 RPS6KB1 RTP2 RUMY3 RUNX1 RXRA RYR2 SDK2 SEC61G SETD1B SGCA SHANK2 SHISA4 SI SIN3A SLC35B1 SMAD4 SMARCA2 SMIM8 SOX4 SPAG17 SPAG9 SPEF2 SPOP SPTA1 SPTAN1 SPTSSA STAG2 STK11 SYNE1 SYNGR3 TAOK2 TBP TCF7L2 TCHH TECRL TENM3 TEX14 TEX2 TGFBR2 TGFBRAP1 TIMP4 TLK2 TMEM67 TMEM81 TMEM92 TMPRSS13 TNN TNR TOB1 TOP2A TP53 TPRG1 TRIO TRIQK TRRAP TSEN2 TSFM TSHZ2 TSPAN31 TSTD1 TTN TUBD1 UBE2T UGT3A2 UNC13C UNC5A UNC93B1 UPF2 URI1 USH2A USP32 VCAN VEGFA VEZF1 VHL VMP1 VPS13B VSTM2A WFIKKN2 WWOX XIRP2 XYLT2 YPEL2 ZBED4 ZBTB7B ZC3H13 ZDBF2 ZFHX4 ZFP36L1 ZNF217 ZNF469 ZNF527 ZNF536 ZNF652 ZNF689 ZNF804B ZPBP2

Column: pcbi.1007088.s005.xlsx-Supplementary_Table_S4-Supplementary_Table_S4_Number_of_target_L1000_genes_for_8_most_frequent_SGA-FIs_that_are_differentially_expressed_in_different_tissue_types
Caption: of origins and examined the percent of DEGs responding to manipulation of corresponding SGAs (**S4 Table**)  Number of target L1000 genes for 8 most frequent SGA-FIs that are differentially expressed in different tissue types.(XLSX)  Click here for additional data file
Genes (8): APC CDKN2A CDKN2B KRAS PIK3CA PTEN TP53 TTN

Column: pcbi.1007088.s006.xlsx-Supplementary_Table_S5-Supplementary_Table_S5_Percentage_of_genes_involved_in_the_cancer_Hallmark_processes_regulated_by_SGA-FIs
Caption: 17 cancer hallmark processes to identify the target DEGs for each of 96 SGA-FIs (**S5 Table**)  Percentage of genes involved in the cancer Hallmark processes regulated by SGA-FIs.(XLSX)  Click here for additional data file
Genes (92): ADAMTS12 APC ARID1A ATP1A4 BAG4 BAP1 CASP8 CCND1 CCNE1 CCSER1 CDH1 CDH10 CDH12 CDK12 CDKN2A CDKN2B CHIC2 COL11A1 CREBBP CSMD3 CTCF CTNNB1 DMRTA1 DNAH5 EGFR EIF4EBP1 ELF3 EP300 ERBB2 FADD FAT1 FBXW7 FGFR3 FOXA1 GATA3 GRB7 GSX2 HCN1 HRAS KDM6A KEAP1 KLLN KRAS LETM2 LRP1B LRRN2 MAP2K4 MAP3K1 MARCHF9 MBIP MIEN1 MTAP MUC16 MYEOV NBPF1 NEFH NFE2L2 NOTCH1 PBRM1 PDGFRA PGAP3 PHB1 PIK3CA PIK3R1 PPARG PPP1R1B PTEN PTRH2 RB1 RBM10 RHOB RNF43 RNLS RUMY3 RYR2 SEC61G SMAD4 SOX4 SPOP SPTA1 STAG2 STK11 TMPRSS13 TP53 TSEN2 TTN USH2A VHL WWOX XIRP2 XYLT2 ZFHX4
